Gene lists read by software from the paper's tables and supplementary files (Rummagene). Names were converted to human gene symbols, whatever the organism studied; row order is not kept.

Genes (5): RET MET NTRK1 ALK ROS1
Column: ott-9-4301.nxml--Gene

Paper: PMC4956058
